Gene lists read by software from the paper's tables and supplementary files (Rummagene). Names were converted to human gene symbols, whatever the organism studied; row order is not kept.

Genes (15): ADAMTS5, ADAMTS7, CH25H, CYP7B1, DMP1, EPYC, FOXD1, IL20, ITGBL1, MT1A, NUDT7, PANX3, PHEX, TNFAIP6, UCMA
Column: 11_2025_Article_2121.nxml-Table_1-Gene

Genes (7): ADAMTS5, CH25H, CYP7B1, EPYC, ITGBL1, TNFAIP6, UCMA
Column: 11_2025_Article_2121.nxml-Table_2-Gene

Paper: PMC12657548
